Paper: PMC7183652
Gene lists read by software from the paper's tables and supplementary files (Rummagene). Names were converted to human gene symbols, whatever the organism studied; row order is not kept.

Column: 13040_2020_Article_212.nxml--Gene_name
Caption: the median value were identified as the candidate targets of QYG for AD. Ultimately, **1**  The major targets of QYG for AD treatment and its relevant topological parametersPTPN1FGF1FGF2MAPTCHRM2CA2CHRM1STAT3ARCYP19A1HSD11B1NR1H3HMGCRIL2ESR2NR3C1VDR
Genes (17): AR CA2 CHRM1 CHRM2 CYP19A1 ESR2 FGF1 FGF2 HMGCR HSD11B1 IL2 MAPT NR1H3 NR3C1 PTPN1 STAT3 VDR
